Source: Rummagene, which extracts columns of genes from supplementary tables. Genes are given as human symbols even where the study used another organism, and not in the table's order.

Genes (691): NRAS, MECP2, AZGP1, RAB5C, NME7, KRT73, SRRM2, STEEP1, P4HA1, KRT17, EMC9, C8orf33, KRT5, RBBP6, FBLN1, ASCC2, SH3GLB1, DRG2, ZNF428, SELENBP1, TRIM36, TF, PYCR3, SCP2, DNAJC1, PALM3, THOC6, RGS10, TSLIG3C, CMAS, PYGL, CTSB, CALCOCO2, SPC24, PEG10, MLLT3, APH1B, SNRNP70, ACP3, MAN2B2, GLCE, CNN3, PGRMC1, HSPA14, STARD7, UQCRH, RSBN1L, DNAJC25, F11R, PPP1R2, ALDOA, ABL2, RPS3A, HTT, BCL9L, MORF4L1, KRT14, SECTM1, HSP90B1, CYB5A, TPM3, RPL23A, MACROH2A1, ERO1B, ACAT1, RPL28, MRPS17, RAB5A, NME3, NOG, IKBKB, HIBADH, RNF113A, UCHL3, FBXO30, FAM177A1, GBF1, IGHMBP2, SCAF11, UTRN, DDX18, PHC2, RRM2B, USP47, PTRHD1, ARFGEF1, ACADVL, POLRMT, OTULIN, TBC1D8, HSPG2, UBE2H, METTL2A, SMNDC1, SSBP1, HDGFL2, MED23, GDE1, SPAG4, MIA2, PBRM1, RPL14, SORBS2, WDR77, RPL37A, RSL1D1, P4HB, MYO1D, SNCG, HSP90AB1, ITPR1, MRPL28, ERBB3, VAPA, CFAP36, CCDC51, MIF, CLNS1A, CGNL1, TXNL4A, USP12, D2HGDH, ICAM1, ERP29, YBEY, FABP5, CHD7, FECH, TPPP3, NMT1, KIAA1191, ASL, SOD2, TNPO1, DCTN2, PPFIBP2, PCNP, SKP1, PRPS1, FLNB, MRPL27, ERGIC3, LDAF1, SPATS2, AP3M1, CAST, ALB, ZFYVE1, KRT19, CROT, TCAF1, VPS28, AGFG1, APP, BSG, CCDC86, LMNA, SENP7, MEGF9, COL4A1, FN1, PAXBP1, EHD3, TTI1, GGH, CHD3, FAF2, CTDSPL2, ENTPD2, KRT13, CXXC1, ADAM10, FXYD3, TCEAL3, MYBBP1A, PLPP2, ATRN, SOAT1, FAM120A, IMPA2, GLB1, RBCK1, PIAS2, GALNT2, TOMM22, NUDT19, KRT7, CORO1B, RFK, GLMN, CRIP1, MATR3, SCAI, MON2, RING1, GUSB, CHCHD3, SQLE, CAPS, NHLRC2, TESC, ATP5IF1, RPS5, CUTA, ALKBH5, NOB1, ANKRD28, MAP4K4, RABL2A, SH3BP1, ATP5F1D, CACNA2D1, NAPB, KLC1, APMAP, CDK16, RIOX1, KMT2B, ARL8A, TBC1D8B, CYP4F8, CKAP4, PLSCR1, CDC16, EXOC5, SRSF1, ACAD10, IGF2R, CHKA, ST7, TAOK1, RPS16, COMMD6, S100P, H4C1, INTS14, NFATC2IP, KIF3B, AKAP1, ELF3, KCTD3, TIMM8B, TATDN1, FADS3, KRT80, RPL15, FAHD2A, AGPS, GCC2, HNRNPR, HP, WDR73, DLG1, TDP1, IPO8, LPAR3, SIAH2, KRT8, NHSL3, NUCB1, SBF1, SEC22B, RAD21, COL12A1, GOLIM4, TSPYL1, JMJD4, COL4A2, IRF2BP2, VPS72, DYNC1I2, COX4I1, PRKCD, MYL6, YWHAB, LCP1, DIS3, SMC5, STRBP, UFD1, OMA1, HPN, GSDME, KLK3, DDO, FKBP4, OAS2, EIF3B, CALR, ATXN2L, KLK2, BAIAP2, PARP12, CAPRIN1, GLRX5, PEX14, AARS2, TGM2, GM2A, SCO2, AURKAIP1, RBM14, RPS9, TLN2, APOD, ACOT8, SCPEP1, NEDD4L, AK4, SDHAF4, PLEKHA6, RSPO1, DHX36, NRP1, RPS6, GSE1, RPL9, USF1, RPS14, SCAMP3, TMEM263, BLTP3A, STXBP3, ANK2, TRAF6, SNTB1, SNX3, GGCX, GNPTAB, RBM25, DSP, TEX264, PRPF31, WBP2, AP3D1, RALGPS2, KIAA1217, LRBA, ACSS2, DDX60, RALGAPA1, SGSH, LSM14B, CCDC28B, LLPH, TUBB, DPP7, LAMB2, VARS1, HSPA5, NIPBL, ANAPC11, AP5S1, BASP1, ALG8, CAMKK2, ZYX, LRPAP1, CYBC1, CSNK2B, FUS, ALYREF, NUMBL, PTGES3, HIP1, SRSF9, CRLS1, DBI, CTSD, DHX29, RPL4, MYO5A, DIPK2A, UNC13B, CHCHD2, ARFGAP1, ANXA4, CDK1, DYNC1I1, TOP2A, LAMP2, C3, PIGH, CPNE3, COPS8, MMAB, CDK12, ITGA5, COMMD7, PTMA, BYSL, PGD, CNN2, H2AC18, OSBP, CDK4, UNC119, NMD3, STIM1, C1QTNF3, KDM3A, SF3B2, LAMB1, UCHL1, RPE, RAB2B, PREB, GNAO1, AHSA1, DECR2, CNOT12, PLEKHA3, PDHA1, ST14, CPT1A, ENPP1, PCK2, ELP3, NDUFB1, CYP1A1, AACS, TOP3A, RTN4, GNAS, TGOLN2, LSM1, SERPINB6, MTPN, SERPINA1, PHB1, WBP4, KPNA2, ACAA1, AHNAK, ANKFY1, NELFA, B3GAT3, ITGB4, TRIP4, HMGCS1, SMCHD1, ASDURF, KRT9, VPS16, KRT1, FTSJ1, IVD, RPL24, SRSF6, PDCD4, AGAP1, MCM6, WIPI1, GSS, STRAP, MYL3, NUP35, ARID4B, TDRKH, SMAP1, XRCC5, TCEA1, TLN1, HECTD4, ZCCHC17, AFG3L2, DNMT1, KRT6A, HADH, DIP2A, UCK2, ARF4, KCNK1, JPT1, CYP20A1, TXNDC11, KRT2, ERO1A, SDC1, IPO4, FTL, ZFR, GNL2, ATAD2, SHMT1, HSD17B6, PDCD2L, TPD52L1, NCAPD3, ELAVL1, RPL19, NT5DC2, SARNP, TMEM230, MIEN1, KRT10, SYAP1, ACSF2, ACACA, SHPK, PMPCB, SCAMP1, NDUFA6, ITPR3, PXMP2, MYH11, ADAR, FMO5, EEFSEC, PDLIM7, CTCF, ATP1A1, SLC3A2, COX5B, PLAA, RPS21, ACSF3, B4GAT1, POT1, GTPBP10, PRDX1, HNRNPD, MRPL32, RAB18, LAMB4, ANKRD52, POLR3B, MYO1E, PCYOX1L, VPS11, CPVL, IFT122, PRP4K, PRKCA, MEPCE, DCPS, AKAP10, MPRIP, RDX, FMOD, RPA1, ITPKB, FAM114A2, WDR13, USP5, MCM5, COPG1, COA6, COBL, ETFB, DDX59, AK3, HNRNPK, PAPSS1, ATP1B1, ITM2B, PALS1, HUS1, SMS, MDK, ECH1, GPR180, GPT2, STT3A, NKAP, NACA, TMEM167B, PFDN5, PGAM1, POLA2, CRAT, ERCC4, RPL27A, VPS26A, DNM3, LIG3, PYCR1, NOP14, IGF2BP2, HK2, RRAGC, PLXNB2, PAPSS2, COA4, CISD2, IPO5, MTRES1, PHC3, GSTT2, SLC12A2, NIN, PALLD, ABHD11, PPL, DSG1, BANF1, FDX1, XAB2, ACAD8, ACLY, VDAC1, PIP4K2B, RPL36, AGR2, SQOR, RBM33, EEF1A1, SELENOO, NIPSNAP2, BLMH, SNX15, NOP9, SFSWAP, GINS4, MCM4, RAB43, NIPSNAP3A, SLC16A3, USP7, PDHX, OAT, ARHGAP5, UBE2F, MICOS13, MAGED1, DDX50, RUFY1, PSPH, HLA-B, SNX5, GOLGA2, EIF4A1, TK1, ACOT9, PFKFB3, PAPOLA, HLTF, YLPM1, GRK2, ADIPOR1, MTARC2, RPS8, LGALS1, TBC1D1, XPO7, CDKN2A, MKRN1, CANX, RAP1GDS1, AP1G2, SEC23A, SLC4A7, ACO2, RPS4X, MAGOH, RAC1, ACSL1, ZZEF1, ESD, SRBD1, RNASEH2A, ACADS, MOCS2, FGGY, DHRS13, SRFBP1, PPP6R1, UPP1, MALT1, PACC1, SMC4, RPL39, CHN2, TMEM141, SPAG5, HADHA, CHCHD4, RAB33B, MCM7, MLF2, H2BC17, FTH1, EIF1AX, RPL13, GDI2, CRBN, UROD, CAND1, RDH16, PITPNC1, FERMT2
Column: 41416_2026_3518_MOESM5_ESM.xlsx-Pat_1_CTR_Ola-Genes

Genes (7): YWHAB, C3, SERPINA1, CYB5A, LGALS1, PIAS2, ALB
Column: 41416_2026_3518_MOESM5_ESM.xlsx-Pat_1_CTR_Ola-Unnamed_19

Genes (5): AGR2, FN1, SERPINA1, ATP5F1D, RPE
Column: 41416_2026_3518_MOESM5_ESM.xlsx-Pat_1_CTR_Ola-Unnamed_20

Genes (853): NUMB, PAK1, ITPA, MRPS6, SELENOM, NEDD9, SHOC2, CYCS, ZFPL1, PDPR, SCYL2, KIF20B, ARRDC1, FMNL2, CDV3, LATS1, XXYLT1, DSG1, FCGBP, WAC, TMPO, NOP56, PNPT1, VPS25, ACADVL, RBM42, RAB33B, KRT19, MX1, SLC25A13, RANGAP1, FCF1, UBAP2, ACSL1, CIAPIN1, DRG2, HINT2, BZW1, MRPL43, KPRP, ATP1B1, RBMX, POLR2A, FGG, ELOC, ECI2, PMVK, ASAP2, BPTF, RBM14, TRIM25, TUBB, MRPS28, MYL6, NADSYN1, IAH1, MAN2C1, SERPINB7, ZNF395, CFAP36, SUPV3L1, KDSR, LEMD2, MAST2, SEC23B, PARP9, LSR, PDCD6, KRT9, DNLZ, NDUFV2, SDHC, CD63, RNASEH2B, SLC12A4, SCAMP3, PLP2, EIF4H, GALNT1, CDK5RAP3, CDC50A, CORO1B, ARHGAP8, MTDH, STMN1, NDUFA7, ARL2BP, PRKCD, KIF2A, MYCBP2, IFT172, YLPM1, DPP4, HNRNPR, PTPA, TRUB1, AKR1A1, DDX60, PPP3R1, TIPRL, VASP, SLC41A3, MAU2, RPE, LAMB1, PRRC2A, ROBO1, C1QBP, LOX, CTNND1, DCAF6, ATP5MF, FARSA, CCDC59, SDCBP, ANAPC5, PCNP, RASSF3, CSTF2, NLN, SBNO1, DNAAF5, F11R, NAA20, SYAP1, TBC1D23, SMPDL3A, LRCH3, SLCO2A1, GNA12, CRYBG1, ACBD7, MTCH1, JPT2, ELP1, SYNGR2, TUBB6, CHD6, OARD1, LSM3, FDXR, UQCRC1, CDCP1, PEX3, PSMD9, DBI, CPT2, MEPCE, TMC5, MTFMT, EBAG9, TASP1, KRT10, CTNNBL1, MAOB, EPS8L2, RPS2, SH3GLB2, BCLAF1, DNAJC2, PDS5B, ELP5, USP14, NADK2, TESC, RAB29, TMEM94, KIF3A, USP9Y, FAM110B, ECT2, ZDHHC5, ACAD9, TM9SF4, TMEM238, NAA80, FANCD2, RAC3, CTSA, ITGA5, SACK1D, FIP1L1, TJP1, RNF40, MARCKS, EHBP1, LGALSL, NDUFAF1, MGME1, MOV10, GPD2, PYGL, TSEN2, AHCTF1, RMC1, CLNS1A, ZNHIT3, ADGRG6, CTDSPL2, ZNF592, CAMSAP1, RBBP4, EHD1, METTL2A, CYP2J2, APOBEC3F, DNAJC10, LRRC1, SLC67A1, KIF1A, MRPL41, PTGES3, DPP8, AKAP1, UGT2B4, GORASP2, MUC2, C1GALT1C1, HDHD5, SLC35D1, HNRNPF, TUBB4A, KDM3B, LAMA5, ANLN, ATL3, TFAP2C, DNAJB1, UBN2, DDX39A, TIMM50, PDK3, LDLR, SH3BGRL3, NAV1, NDUFAF6, PPP1R9B, NUDCD1, UBE2D1, RPS25, CBX1, KIAA1217, PPAT, SHROOM3, EIF3K, HDGFL2, MEX3D, TUBG1, PGAP2, DDX6, NDUFB9, TIMM44, KDM3A, BPHL, PSMA5, CTCF, TRMT11, ACAA2, TXNDC16, DCTN2, CCNT1, LONP1, EFL1, AFDN, RAB14, H2AC18, GLRX, NOG, HACL2, DYNC1LI1, QPCTL, NCBP1, DIP2B, MED18, CKS1B, KRT14, CERS5, ANXA4, STK26, ANKRD40, RFC1, POLDIP2, RPS15, ANKFY1, DNAJC3, VDAC3, SQLE, KRT1, COL18A1, TRIM47, LASP1, CDC37L1, KIF2C, INTS7, CANT1, PPM1H, CAST, COBL, PAFAH1B3, SERINC5, LMBRD2, CNNM4, RPL6, ZC3H15, BLZF1, PEX11B, ATAT1, MRPL24, ATAD2B, NID1, FOXA1, USP11, HMGB1, XRCC5, NDUFB4, MTMR14, TBC1D5, HMMR, MRPS16, PPIL1, STAU2, EI24, HRAS, DHX29, EXPH5, COASY, MRPS25, MDC1, RPS10, PSME3, MAN1A1, KIN, NT5DC2, VAV2, KDELR3, EEF1B2, ATP6V1D, KIF11, DUT, PIGT, PFKFB2, HNRNPK, GMPS, CTTN, CTIF, HADHA, ENTPD5, PEX12, GFM1, TACO1, SGSH, TUBB2A, SLC26A2, TRIM16, PRSS23, COX17, STAP2, RPL4, LYRM1, PREP, GSN, VGLL4, SRSF9, RET, MLH1, SMC1B, LAMB4, NUP210, TMEM186, MLST8, DDX3X, NPM1, RPS19, GASK1B, HINT1, RTL8C, PLPP1, YIPF5, SMARCA4, STAT6, CNN2, ACTR1A, TRAM1, MTIF2, ARNT, ACD, RCN3, CEP44, BIN1, DHTKD1, SPARC, ARHGAP18, OPA1, BIRC2, NOP9, NFIA, CHCHD2, ARL6IP4, PLA2G4F, ATP2B1, COX6B1, HBB, IFT52, HIGD1A, ITGA3, CLTB, GPR107, RABL6, SMS, B4GAT1, FLG2, RPA1, PRUNE2, CD151, NOL9, CDC42BPG, RCN1, HSPA4L, MMAA, SMAP2, PASK, RASEF, HNRNPM, DCTN6, ENAH, PIH1D1, HSPE1, ZNF428, DNAJC30, MACF1, SCAF11, YAP1, SORBS3, PLG, UTP23, LAMC1, HSPG2, PLEKHF2, GALNT12, RAB25, SF1, TRIM26, THBS1, UBAP2L, COXFA4, CALU, SPAG7, POM121, CUTA, DMAP1, MGA, TINAGL1, NFKBIB, RPN1, CCDC124, SDHA, SRP68, ELOVL1, IARS2, NUP155, MTA2, TMEM126B, GALNT2, PPP1R1B, LMNA, TMEM59, RANBP3, H3-3A, ATG4B, MTHFD1L, NCK1, ACTG2, DCAF13, YBEY, DPM3, VPS13C, RNF146, PSMG2, HAT1, SEC16A, HEXIM2, PBK, USP18, NDUFA13, NSRP1, PDK2, UBE2D2, LAMA1, CTDSPL, WDR11, ST3GAL4, PITPNB, EIF3B, LPCAT3, MCCC2, PEF1, MRPS15, PBDC1, ATP8B1, NMRAL1, HK2, ELAC2, RBBP9, SELENOO, KIAA1143, NSFL1C, RAP1GAP2, COMMD2, PUS7L, MCM3AP, HARS2, SLC25A46, SCD, UPRT, LSS, ERO1A, HDDC2, RPIA, TEX30, CSTF1, SNX17, TASOR2, KRT5, TBCEL, TOMM70, HMGCS1, RAD23A, GBF1, MFAP1, ACP3, DHRS1, PCLAF, CPSF4, TPM1, SHARPIN, MTFR1, CHCHD6, MECR, COL4A2, H2AZ1, SOD1, CAPZA2, H2BC5, DHDDS, MTMR12, MTFR1L, NIPSNAP3A, SCPEP1, KPNA2, LYN, PRRC2C, B3GLCT, CLIP1, NT5DC3, ITPRID2, FBLN1, CRBN, CYB5R2, NUDT5, SLC25A19, CAMKK1, MEGF8, TGFBR2, FADS2, KRT2, SLC35E1, SMCR8, PLPP2, ANKLE2, PISD, VDAC2, API5, RPS13, RNF213, PPCDC, PLRG1, GCHFR, GTSE1, PPM1B, PHC3, MRPS35, ZNF768, MRM1, CYRIB, SLC25A22, AP1B1, EPCAM, JAGN1, SERPINB6, WDR59, AGR2, STX8, CDCA3, SIRT2, BLMH, PRDX3, NUCB1, GSK3B, MIB1, ANKRD13A, USP39, PPA1, RBM34, TMEM205, LBR, NSDHL, TWSG1, OAS2, SON, RFX2, CLSTN1, ZCCHC8, HMGCS2, IDH1, MSMO1, MRPS5, ESRRA, UNC119, P3H1, ATAD1, ST3GAL1, IRGQ, MATR3, NRP1, SRRM2, ARRB1, NDEL1, SERPINC1, MCTS1, ACOT8, CDC123, MARCKSL1, SLC39A3, REEP5, PFDN5, RCN2, DSTN, STIM1, RPS16, DCD, SELENON, EMD, LAMTOR1, PHC2, NRBF2, YIF1B, SUMO2, MSH6, FAHD2A, GIPC1, SFPQ, RALGAPB, CCNB1, KANK2, WDR75, AVEN, NDUFB3, ARL1, TACC3, ALCAM, PRKAB2, TBL3, DNAJC25, IRF3, TOP1, NUSAP1, NOC4L, NCEH1, RPS6KA1, TMEM87A, MGRN1, HLA-B, SLC25A15, TIMM21, GRPEL2, ERI3, OGDHL, MRPL12, PLS1, KRT13, TOP2A, COQ8A, SCAF8, GLOD4, PC, CD276, FEZ2, TXNDC12, ATP11A, ECHS1, TP53BP1, BMPER, KPNA6, POU2F1, PCID2, EXOC5, DDX46, CREB1, EHBP1L1, HNRNPU, GPC4, ERGIC3, BRD7, DHRS4, TM9SF3, ERG, BDH1, EPX, SQOR, ITPKB, DDX10, SBSN, C1orf116, TRMT10C, CNOT12, TUBB2B, STX12, MTX2, PSMD10, DOCK4, INS, HNRNPH1, TSPO, IVD, TSEN34, RSPO1, WIZ, DOCK1, AMT, TECPR1, ZNF326, MACROH2A1, DCTPP1, NDRG2, LRRC8D, N4BP2L2, ATP2C1, WDR70, SLC39A7, HUS1, POLR2L, AGR3, KRT6B, DIDO1, NUP214, BAD, WDR89, TMEM9, HAGHL, COL9A2, TSN, ANP32B, FNBP1L, SCRIB, EPN1, IFI44, DDX3Y, TF, HID1, PAPSS2, GALC, CHSY1, SFXN3, NDUFV3, STAU1, DPH5, HSD17B12, TMX1, CLCN7, IRAK4, EHF, HBS1L, JPT1, CD320, LRRFIP2, PEA15, IQSEC1, TOP3A, GTF3C3, TK2, CWC15, GLT8D1, TIMM29, USP54, P4HA1, PDCD7, GSTP1, CEP170B, SHC2, NUDT1, SARNP, DBN1, ABHD5, PLA2G2A, UQCC3, AAR2, ADPGK, KAT7, DERA, MRPS18A, SNAPC2, MYL3, HARS1, ITM2B, KDM4B, RANBP1, HLTF, ZNF638, LIAS, FAM20B, AGK, DVL2, H3-7, PAFAH2, SNRPF, VPS37B, STC2, NUP50, RPS9, MGST2, CNTRL, FERMT1, HEBP2, NXT2, NKTR, HSD17B8, TPD52L1, RPL38, PIK3R2, LTA4H, IMPDH1, TCEA1, H4C1, H2BC11, COL4A1, SIPA1L1, SLC19A1, SPTLC2, NARS2, AGRN, IRF2BP1, YY1, ERGIC1, BLTP3B, TTLL12, MDK, PRC1, GSE1, UCHL3, DTNBP1, ABHD6, PXN, SKP1
Column: 41416_2026_3518_MOESM5_ESM.xlsx-Pat_2_CTR_Ola-Genes

Genes (6): DOCK4, SPARC, MX1, INS, PLG, KRT13
Column: 41416_2026_3518_MOESM5_ESM.xlsx-Pat_2_CTR_Ola-Unnamed_19

Genes (5): SERPINC1, KRT13, PRSS23, FBLN1, COL4A2
Column: 41416_2026_3518_MOESM5_ESM.xlsx-Pat_2_CTR_Ola-Unnamed_20

Genes (6): LAMC1, TPM1, COL4A2, FBLN1, COL4A1, LAMA1
Column: 41416_2026_3518_MOESM5_ESM.xlsx-Pat_2_CTR_Ola-Unnamed_31

Genes (1312): CNNM2, SRSF9, SLC25A12, OPA3, ANXA4, P4HTM, MPST, ECPAS, CALU, POLR1D, SDHC, TMEM201, TEAD3, PGK2, HIBADH, TRIP11, DNM1, RPS17, ERLIN2, AP2A2, CHMP3, CKMT1A, HSPG2, KRT14, CYB561, MTHFS, DLAT, GNB1, ARHGEF1, THRAP3, MAOB, AHCYL2, HOOK2, HTATSF1, CALM1, ZC3H15, PPP3R1, OGDHL, TSC22D2, ZG16B, IMPDH2, RPS18, RPL7, MAP1LC3B, GGACT, NUP50, GPX8, LUC7L2, JPT1, CEMIP2, ZNF22, SLC35A2, HLA-E, VPS51, CBX8, MTIF2, STK26, ATXN3, ZFX, UNC45A, PLP2, TIMMDC1, GPT2, LMF2, NDUFA11, GNPDA1, HERC1, MARK1, NIT1, PNO1, UQCRFS1, SPNS1, CDK5RAP3, CNDP2, PYCR3, IRGQ, C1orf35, KRT75, SMNDC1, PEX11B, C2orf76, IRS1, MRPL54, CA5B, URB1, SLC25A33, VPS4A, P4HA2, FYN, CYCS, DAZAP1, CGGBP1, SUCLG1, HNRNPA1, TOX4, CTBP1, ATXN10, RPA1, MGRN1, ITGA5, HRNR, ACO1, LEMD3, S100P, MYO3B, SCCPDH, MISP, CYRIB, ZNRF2, FYTTD1, UBAP2L, LPP, ALG8, ATP6V1B1, AP2M1, UBE2N, LUC7L, B4GALT1, FAM3C, GOLGA2, ATXN7L3B, MANBAL, MMRN2, KDM4A, STAT6, HDHD2, SUGT1, H3-3A, PGAP2, STRIP1, GSTO1, PLOD2, NFKB1, EIF3M, PLCB4, YTHDF1, WBP2, TTC9, C15orf40, KGD4, USP9X, DUS3L, THYN1, SLC25A13, CPNE2, SEPTIN9, DECR1, MAP3K6, RPAP1, RAB33B, HMGN5, SLC19A2, CHCHD6, APOD, MYL9, LSR, PPP1CA, VTI1B, C2orf72, TBCD, MRPL33, MRPL22, ACAD9, ITPRID2, MINPP1, COL4A1, COMMD4, AIG1, TPM2, SPATS2, GOLGA1, PPP1R13L, GCNT1, SPR, UBR4, COQ8A, CAMSAP3, PPM1H, ITPR1, GLA, ALDH3B1, PRORP, CLDN10, INTS6, FASTKD4, ABI1, CTSS, PIN1, PRKAB2, AKAP9, TC2N, MRPL30, EPRS1, MTMR3, HNRNPR, SCD, SF3A1, MRPL14, DDX17, NADK2, CD46, TBC1D10B, PDPR, NCSTN, HPS3, RANGAP1, RAB9A, ARPIN, VBP1, PPP2R5C, SRGAP2, DIDO1, CFAP410, SUMO1, KIF3B, NME2, SREK1, MPHOSPH6, WNK1, FAM234A, NFYC, CYP2J2, RIPK2, NAPRT, CHTF18, NELFA, HNRNPAB, ELMO1, MIA2, MED16, MRPL53, PPAT, CDC50A, OAS2, TGFB2, BCAP31, NUDC, FAIM, AP2S1, MYH9, TATDN1, POLDIP2, STT3B, METTL15, PARP9, HDGF, AHCYL1, FBLIM1, CERT1, FHL2, SLC25A14, EEF1B2, ZNF511, LGALS3BP, AACS, SLC25A15, UBTF, NSA2, DNAJB1, AAAS, MRPL9, PIAS2, SARNP, CAMK2G, NUP35, DOCK11, EPS8, SLC44A2, TUBB, ATG5, RAC1, TMEM68, BET1L, BCAT2, RBMXL1, ARSB, VAMP8, COPE, PRPF38B, LCMT1, JUND, DYNC1LI2, EMC1, RAB10, ZBTB21, DPF2, HNRNPU, PAWR, ETFA, SPTLC2, PSME1, ATP5MG, SRSF6, BLOC1S3, PAFAH1B3, CIAO2A, TMEM128, ATP6V1D, TVP23B, B3GAT3, CHAMP1, HIP1, PBX3, ZC3HAV1, NMRAL1, RIF1, NRAS, SLFN5, EIF4A1, AVL9, HMGN2, PLTP, CUL4B, PATJ, ADH5, NDUFA7, BNIP2, H3-7, TMCO1, MINDY1, NUP155, ALB, SMAD2, FAM177A1, RIDA, CTIF, ITGAV, DUT, BOLA1, MTSS2, AKAP8, NNMT, MANSC1, AJUBA, FUS, FN1, CAST, AMZ2, CD44, GLOD4, ASNS, POLR2G, FKBP9, GNAS, ANXA2, KRT13, MRPL21, SYPL1, LCP1, TUSC3, MUC2, TNRC6B, MYL3, RPL32, CAD, WDR81, AP1S3, RSPRY1, IRF2BP1, TXNDC5, AGO2, PSPC1, MGST2, ARHGAP27, RFC5, HSD17B7, ABCC1, SMARCC2, MRPS18C, BTF3, SNTB1, MAN2B2, HNRNPUL1, RAB3IP, DYNC1I2, POLR2C, MUC1, VGLL4, KRT5, C1orf116, TOR1AIP1, RUVBL1, SACM1L, PAICS, CYRIA, KCNK1, VAT1, WDR11, PNP, SNIP1, SNRNP27, ENAH, GOLGA4, FNBP1L, PRKD2, CNOT9, LAMTOR2, POU2F1, P4HA1, ABCD3, PRPS1, BRD4, RAB2B, DIP2B, MPP7, BAD, PAK2, LASP1, MARCKS, PPFIA1, NDUFC2, SARAF, TRA2A, PDSS1, PLEKHA3, ARHGAP5, GLT8D1, MAP2K1, KMT2C, SF3B2, CDK12, TMEM263, HINT1, PLRG1, B4GALT7, NRM, HCFC2, STX6, SSU72, NR2F1, SCAF4, TMEM102, MRPL17, TMED5, RALA, TAF1, H1-2, ALDH5A1, ACTA1, PRCC, TRAPPC2L, PYM1, GNA12, ATP6AP1, XPOT, ERCC5, DBI, LRRC20, DMAP1, NLRX1, BZW1, RSPO1, CSE1L, RNASEL, TACO1, ARID1A, GAA, CUL7, SRSF10, ARR3, DEPTOR, C1QBP, APAF1, RCOR1, WDR12, UQCC2, AP3B1, SH2B1, UFC1, RPL14, TMEM167A, MPC1, PPP1R13B, RIMOC1, MTA1, CHD3, HOOK1, PRUNE1, TMEM106B, KRT9, SUMO2, THEM6, DUSP12, ZBTB7A, KEAP1, CDK17, GIPC1, NDUFAF2, RBMX, GPKOW, ITGA6, CEPT1, PRR15, RABAC1, HOMER1, TPM4, RPL30, SON, KDELR3, PTPRN2, TRIM3, SMARCE1, EMD, DDA1, GMDS, MINK1, MRPS5, FUCA2, SLC4A1AP, TMEM160, NAB2, RBM14, MYH13, NFIA, RPS11, NID1, CDH1, MAP2K5, AP1B1, PPIA, RSBN1, SLC25A3, GBE1, TWF1, LAMC1, TCAF2, VKORC1L1, PFKFB3, STXBP2, VIPAS39, STS, ANKRD10, TOM1, CRTC1, LRPPRC, KRT20, EXOSC8, UQCRC2, SKP1, DCTN1, TMEM87B, COL4A2, PRKAA1, PPL, TM9SF2, CALR, SLC25A23, NAGA, GLRX3, PHF1, FRMD3, PEX10, CHCHD7, MACROH2A2, ZNF417, EEF1A1, RPS29, PFKM, LRRFIP1, GLB1L, CDIPT, VWA2, SEMA4B, PTGR2, FMR1, UQCRB, KRT2, CTTN, TUBB4A, TF, EIF2B1, PDXDC1, ARFGEF1, CDCA5, PGRMC1, MAP4K4, BAIAP2, DNAJC9, TFAP2C, OSBPL10, RNASET2, ELP2, GTF3C1, BCL9L, PTGFRN, AKAP11, LAMB1, GDE1, MPDU1, CCAR2, PICALM, ESRP1, TCEA1, DIPK1A, AGO1, NARS2, NOG, XPO4, TSC1, STX16, PRRC2C, FUBP3, ATP2B1, TXLNA, PHACTR2, AKR1A1, BICD1, FOXRED1, HLA-A, ACTN1, TCEAL3, MRPS25, CIB1, DDX41, MLST8, HNRNPH1, TJP2, PPP1R3E, TMTC3, CAB39L, INS, LAMA5, CACYBP, RBBP7, RANBP1, CLDN3, KLK2, NAP1L1, RPL8, CBX1, VDAC3, DDX3X, SSRP1, PBXIP1, TSC22D1, TMEM11, SORBS3, PAPSS1, NMRK1, ARF6, ST3GAL4, GHITM, PFDN1, SEPSECS, FLAD1, EIF2S2, PRCP, ASPH, PRSS23, DDB1, PDF, PRDX1, TBC1D17, SH3BGRL3, HSP90AA1, RPL36A, SPAG9, MRPS18A, GOT2, VPS37B, LAMP1, TPRKB, SCAMP2, ISYNA1, CCDC43, MAOA, UBE2D2, PRKRIP1, ARFGAP1, ALCAM, IVD, ACOT1, IRF3, FLYWCH2, SNAP23, EPCAM, DAXX, BTF3L4, EIF3A, SELENOT, UBA7, CEP97, TSR1, CHD6, ARL6IP1, RCN1, SUN1, STAT1, MIEF1, TAB1, COLGALT2, YWHAB, PHPT1, MRPL2, NDRG3, PPIL2, INIP, NAA15, TTC17, SLC30A7, ACADVL, PRKCA, SRSF2, CWF19L1, GATAD2B, SLC44A4, SSB, NELFCD, PRKAR1A, SMARCB1, ARL3, RBBP6, ZFAND5, RAB25, TMED8, KIAA1217, UCHL3, AMPD2, CCDC186, PRDM10, KLC1, PLPP2, PEPD, SNW1, VAMP4, MATR3, DERPC, RPTOR, MTDH, RHOA, HNRNPD, DDR1, RSF1, NUCLEOLIN, ENSA, CLIP1, PSME3, MRPL52, CTNND1, FGG, CLTB, PI4K2B, TSLIG3C, NAA10, GTF2H2, NDUFS1, UAP1L1, CHD7, TCIRG1, NUDT1, SLC25A18, SLC25A1, ATP9A, D2HGDH, BHLHE40, NFS1, SH3RF1, PPP2R1A, SUPV3L1, RAB6B, UBE2V1, DGKQ, SLC25A4, RPRD2, COMMD2, SAP30BP, RYBP, NONO, AIDA, ITPA, SERPINB6, THOC2, FXR1, DPH1, RAP2B, RCN3, SERPINB7, UBXN6, SCRN3, SLC20A2, CBR4, LLGL2, EIF3J, PGAM1, POGLUT3, MAD2L1, RAP1A, H2BC5, LIPT1, SPG7, NDUFA9, CRELD1, SEPTIN11, PPP1R1B, TRA2B, UQCR10, NEDD8, VARS2, FBLN1, RELCH, IFI44, CA9, LRRC8C, VMP1, COX6C, ERCC3, MRM1, S100A4, UTP14A, MRTFA, HSPA4, DIP2A, SF1, EIF2A, MUL1, ABI2, SRP14, PKP2, FLNA, RAB8A, PMM1, SLC25A5, MYH10, PDHB, VCL, MGMT, NDRG1, CRYL1, H2AC18, USP10, DLST, KIF11, HYOU1, SIAE, NHSL3, SYVN1, COBLL1, CRYZ, FTH1, PTDSS1, SCLY, BCAS1, LRRC14, PPP1R16A, RRP12, HS2ST1, DEGS1, RPL17, EIF5A, ALG11, RRAS, PAFAH1B2, EIF1AX, MECP2, IDH1, RPS6KA1, THSD4, ATP6V1G1, SLC35B2, HBB, NUP153, FKBP3, RPS15, FBXO7, SHARPIN, BICRA, SUGP2, RHPN2, DHCR7, NCAPG, ALKBH4, NFKBIB, CAT, PMPCB, CEP170B, ARL2BP, XPC, RXRB, PRKCSH, COASY, DHX29, ALG12, HMGN4, BPIFB2, RPL23A, SEMA3C, UEVLD, NPNT, ZNF326, LBR, KIAA1191, CTPS2, POLR2M, GBP4, TMEM179B, CCDC12, RANBP10, IST1, IRF9, KIF5B, RPIA, RPS25, BAG3, GOLPH3, NDUFB8, NIPAL3, ZCCHC8, POLE3, HUWE1, RAB11A, AASDHPPT, SFN, NOL9, EHD1, DEK, FLII, PEX1, SP3, SORBS2, SEC16A, MBNL1, MANBA, RRM1, PPP2R5B, AKAP1, MOGS, SPATA33, HSPA5, SCAF11, ANKLE2, ACO2, ALG6, MAPK8IP3, HNRNPA3, QSOX1, PAAF1, DCAKD, PLEKHG3, NUP210, LNX1, RNH1, PAFAH2, SYNE2, HAUS7, CYTH1, LAMA1, PTGES2, CBLB, KRT10, PCBD1, ACTR3, PDK1, RAB1A, PSPH, DNAJB6, BCLAF1, AP1S1, EPPK1, VPS26A, EOLA1, NSFL1C, EEF2K, MAFF, VDAC2, HSD17B6, STAU1, SMPD2, PPP4C, HOMER3, PSMA6, CBX5, TXNDC16, LSM14A, PRSS3, REPS2, CYB5A, SSR1, KRT6A, NOMO2, FRYL, CDV3, SLC25A11, EPB41L4B, VWA1, MAPRE2, HLCS, HSD17B12, FBP1, NMT2, MAL2, TSC22D4, RPL3, TMED4, CYP4F11, BOP1, LPGAT1, NOC2L, IFIH1, CIRBP, ZC3HAV1L, PRPSAP2, MYO5A, NUP205, SH3GLB2, NEURL4, TMA7, HP1BP3, LDHD, ZBTB10, RAB1B, RPS27L, TTC9C, SELENOF, LMAN2L, TUBB2A, AQP7, HEXIM1, CNOT2, POLR2A, SLFN13, ATP5F1C, FRY, POLR3D, EHF, INTS14, ATAD3A, DPYS, GALNT3, VPS35L, GTF2B, UAP1, SRXN1, FERMT1, STRN3, CIAPIN1, MRPS6, MGAT4A, NDNF, KLC4, ING4, NMNAT1, ACACA, MTRES1, LAMB2, RBM3, NELFE, PARK7, GLTP, DNAJC3, GGT7, UGGT2, TUBB4B, LETM1, EIF3F, SLC35F6, DAD1, KRT1, COMT, FBN2, DDX27, OGDH, NAA50, BRD9, TGOLN2, RAI14, REPIN1, RAB14, SURF6, FKBP5, DAP3, IPO4, KMT5A, ATP5PF, AGRN, EBAG9, CYFIP1, STAT2, PLOD3, PPIL1, GMPR, ERF, COG3, UBE2Z, RRM2B, TIMM10B, PRKDC, MAP1A, ERGIC1, HMG20B, INSR, ITPK1, TPM1, TRAFD1, UBE4B, RAB6C, PSMB2, TRMU, YARS2, STRN4, PPID, COQ9, AGPS, POLR3B, SAE1, LMTK2, ARPP19, CRLS1, ATP5IF1, XRCC6, TMEM214, TMEM33, DERA, ELOC, CGN, MCM3AP, SERBP1, SYBU, STIM1, SYF2, ATP6V1B2, GLRX, FIP1L1, SRRM2, SLC12A4, KAT6A, CEP170, PRDX6, CACUL1, CWC27, NUP214, TINAGL1, IFT38, FLCN, SPTBN2, GOLGA7, MCM6, GIT1, LAMP2, MT-ND4, MYCBP, ERMP1, EPX, GLRX5, KTN1, NUDT19, SFXN4, YLPM1, CPNE3, MRPL58, SHFL, IVNS1ABP, OMA1, ATG16L1, SEMA3F, ATP1B3, LAMB4, CTNNB1, TMEM231, MED14, C2CD5, SURF4, RNPEPL1, KRT17, SLC9A6, MB, NUCB2, RAN, PNPLA6, SZRD1, UGGT1, GSR, SAFB, KDM2A, LAMTOR1, CSNK1D, LDAF1, EXPH5, USF1, PRAF2, PDCD6IP, PROM2, MYL6, CHDH, RGL2, GAB1, FUBP1, MRPL12, LARP1, CDC42BPA, PAK4, SLC39A11, PRKAR2A, TM9SF3, RPS9, CDC37, UBE4A, ERG28, OSTC, TP53I3, TOR1A, ALDH1B1, FOXP1, LYSMD1, ZNF281, H4C1, TRPV4, MAP2K2, PLXNA1, LSM6, TUBA1C, SF3B4, NOSTRIN, ELF1, TOR2A, PCNP, FBL, SMAD1, PDCD6, ADPRS, LGALS8, AURKAIP1, PTER, HNRNPA2B1, HSD17B8, CXorf38, LIMCH1, YY1, CHM, RPS7, ACOT9, AIP, CNOT12, COIL, STK17B, CCDC28A, USP40, MTMR6, BOK, NUDT10, EIF4G1, WDR19, CSGALNACT1, PCCB, ALDH3A1, RNF20, NEMF, ARFGAP3, PFKL, EXOC3, ABLIM1, PAPOLA, TIAL1, ZMIZ1, CCT6B, LRRC59, SORT1, TEC, RAB22A, RSRC1, UFD1, FEN1, PSMB5, IQSEC2, NUDT4, EPN2, NAT14, TACC1, SLC39A9, YAP1, SPINT1, MAP2K7, CISD2, CRACDL, EIF4H, ST14, MDH2, NAA25, PEA15, TGFBRAP1, CLINT1, GREM2, MUC5B, OS9, PHKB, HMGB3, GNAI1, NLN, NAA40, UQCRH, STOM, TJP1, MT-ATP6, COPG1, TMF1, LPCAT3, GTPBP4, ZFYVE16, SLC7A1, FBXL18, LSM7, LRRC1, PWP2, SMPD4, CHD1, ZFAND6, CNOT7, FYCO1, FAHD2A, UNC119, NIP7, IQGAP1, CFAP298
Column: 41416_2026_3518_MOESM5_ESM.xlsx-Pat_3_CTR_Ola-Genes

Genes (9): COL4A2, ZMIZ1, SMAD1, MAL2, CSNK1D, NAB2, MAFF, KRT13, GLRX
Column: 41416_2026_3518_MOESM5_ESM.xlsx-Pat_3_CTR_Ola-Unnamed_19

Genes (10): COL4A1, FGG, MAFF, NOG, FYN, GNAI1, SCAF4, SFN, KRT13, KLC1
Column: 41416_2026_3518_MOESM5_ESM.xlsx-Pat_3_CTR_Ola-Unnamed_20

Genes (6): SFN, LAMC1, FYN, PRSS23, LRPPRC, LAMA1
Column: 41416_2026_3518_MOESM5_ESM.xlsx-Pat_3_CTR_Ola-Unnamed_21

Genes (5): CYP4F11, MAP2K5, PRSS23, FBLN1, THSD4
Column: 41416_2026_3518_MOESM5_ESM.xlsx-Pat_3_CTR_Ola-Unnamed_22

Genes (5): COL4A1, LAMA1, LAMC1, COL4A2, FBLN1
Column: 41416_2026_3518_MOESM5_ESM.xlsx-Pat_3_CTR_Ola-Unnamed_28

Paper: PMC13578762 (part 1 of 2)
